Paper: PMC3852913
Source: Rummagene, which extracts columns of genes from supplementary tables. Genes are given as human symbols even where the study used another organism, and not in the table's order.

Column: 1755-8794-6-38.nxml--Gene; 1755-8794-6-38-S4.xls-Arkusz1-Unnamed_1
Caption: and for 4 of them (except ITIH5) when the Bonferroni correction was used (Table **3**)  Results for the 8 genes included in the classifier and chosen for qPCR validation on FFPE samplesELMO1EMCNITIH5KCNAB1SLCO2A1LRP1BCA4PLEKHG4B
Genes (8): ITIH5 EMCN ELMO1 CA4 KCNAB1 LRP1B SLCO2A1 PLEKHG4B

Column: 1755-8794-6-38-S4.xls-Arkusz2-Zbior
Caption: that were most significant in the analysis of 99 preselected genes on dataset B: CA**4**  Additional file 4Significance of the 8 selected genes in all analyzed datasets. Description of data: The table contains the results of differential analysis for 8 selected genes in all analyzed datasets: A, B, C, D, E1, and E2. For each dataset and gene, it contains the p-value, fold change, log ratio, and the rank (according to the p-value) of the gene  Click here for file
Genes (5): EMCN ELMO1 KCNAB1 ITIH5 SLCO2A1

Column: 1755-8794-6-38-S2.xls-Supplemental_Table_A-symbol
Caption: Because we aimed to obtain the most robust classifier possible, and had access to **2**  Additional file 2Description of genes differentially expressed between FTC and FTA, derived in the analysis of dataset A. Description of data: The table contains the list of 99 genes that exhibited significant difference between FTC and FTA in the analysis of dataset A. The table contains gene annotation information (affyids, symbols, names), analysis results (p-values and log-ratios calculated in datasets A and B), and information pertaining to which of the genes belong to the 5-gene, 8-gene, and optimal 45-gene classifiers  Click here for file
Genes (94): SOX4 NR4A1 CCDC85A CDCA5 NR4A3 SPARCL1 KCNAB1 ASPM EMCN MELK AGTR1 MPPED2 EGR3 PSD3 RAG2 CCNB2 LMOD1 IPCEF1 CAVIN2 ARHGAP20 BMP2 CKS2 TOP2A ELMO1 TRAF4 MATN2 LMNB1 RACGAP1 ANK2 DLC1 ABCG2 ANLN LRP1B PRC1 CA4 CENPF CITED2 PBK ATP8A1 IGFBPL1 NDC80 ZMAT4 TPX2 LRRC2 EGR2 ATF3 CENPK NUSAP1 DNASE1L3 NCAPG DIO2 TFCP2L1 HGD FABP4 FAM234B NEK2 SPTLC3 TK1 GADD45B CBX3 VWF KCNIP3 EZH2 ACOT7 ITM2A RRM2 FOSB DUSP1 PTPRN2 SLCO2A1 COLEC11 CDH16 UBE2C HMMR WDR72 JUN CCN1 BUB1B SULT1C2 CDK1 PLA2R1 JAM2 CCN2 ZFP36 SNED1 ITIH5 SLC1A1 SLC26A4 KIF11 MAFB GPRASP1 MAN1C1 APOLD1 PLEKHG4B
